Paper: PMC12644842
Gene lists read by software from the paper's tables and supplementary files (Rummagene). Names were converted to human gene symbols, whatever the organism studied; row order is not kept.

Column: 41598_2025_Article_25386.nxml-Table_4-Protein_name_1
Genes (10): KXD1, CACNA1A, NOL6, DHX8, RPS3, ATM, NFU1, MRTO4, MCM2, RAD18
